Gene lists read by software from the paper's tables and supplementary files (Rummagene). Names were converted to human gene symbols, whatever the organism studied; row order is not kept.

Genes (1128): NQO2 DDA1 CDKN1C CLDND2 C12orf75 ESYT2 SAC3D1 FOXO4 TMEM158 AKR1B1 SP110 ZKSCAN2 CSRNP1 CLC CXCL10 RPL3L TMEM219 CAPZA2 ATF5 PASK NINJ1 H1-2 NSG1 IFIT3 CMPK2 BCL2L1 PIN1 TGFBR3 HMGN4 KRT72 PLOD1 XAB2 PVALB GBP1 NLRP2 PPP3CC CDT1 PIK3AP1 GLDC SLAMF7 HAGH CHCHD5 IRAK1 SLC16A3 CHST12 MANF IL32 IFI35 GLRX5 DCTPP1 FAU SRRD PNPO PLAAT4 ARPC5L HELZ2 MPP1 TMEM91 MPO GPR68 UQCRC2 SIPA1L2 IFI44L GPKOW SIDT2 TBCA TMEM140 TNFSF10 SAMD14 LRWD1 LEF1 TMEM14C STARD10 CIAO2B PRMT2IP HMGXB3 CHCHD10 RPS15A LGALS3BP HDAC1 S100A9 F13A1 BARD1 CHST13 ACP2 GMPR GSTP1 CNTNAP2 SAMD4A PPIH NHP2 TRIB3 GNA15 VAV1 TCN2 LRRK1 DMXL2 CD300A VAMP8 SEC14L1 MLLT6 TSPAN5 H3C10 TNFSF14 IMMT DESI1 FCRLA NPRL2 TPT1 STING1 CALHM6 FES PLEK2 MIMS2 HDC APOBEC3A SF3B5 SDHB NT5C KRT73 AURKB PRSS23 CCDC167 SELENBP1 GLMP SIGLEC1 NDUFS3 TESC CD2 TLR5 EIPR1 PRAG1 LAGE3 UNC93B1 ITPK1 NUSAP1 RANBP1 IGFLR1 CTSL VAMP5 LRMDA STYXL1 TMEM205 ALPP MDH2 PNKP ABCA1 SLC6A8 MCEMP1 VIPR1 NMRAL1 COX8A CD38 OAS1 OLR1 SNCA ZDHHC12 HK3 MX2 CD93 DEFA4 OASL PARP10 PIK3IP1 HACD4 BST2 CDC20 ZFPM1 CAVIN2 INTS8 CLEC12A EIF2B2 OSBPL5 NHERF1 FFAR2 CD63 PELI1 NAGK RBBP7 MYO1G TDRD7 SSTR2 OLFM4 PNMA3 CSF2RB LY86 POLR2I CORO1A NUDT22 GPBAR1 SOCS1 GPR183 ATP5MF MRPL54 CYC1 ACCS WSB2 PPP1CA TNFRSF13B FBLN5 CUEDC2 RASSF7 HLA-DQA1 RNASEK HARS1 LPXN MKRN1 PMVK RNF26 TMEM51 CEACAM3 SLC1A7 RETN HCST ERH BLVRB COTL1 LY6G6F SF3A2 PRKD2 CD300C BDKRB1 NCF2 DNLZ ALOX5AP CD8A COX5B INPP5D VTI1B CMTM5 BATF2 ZNF296 SCAND1 ESPN CTSB FRG1 CEACAM8 FH TUBB1 PRPF31 GCN1 ERAP2 CDK5 SEPHS2 CD68 FGFBP2 RNASE2 AGPAT2 FIBP TBC1D4 PYCARD TMEM141 PRAM1 TMC6 TMEM160 TUBA1B CD7 CALHM2 CXCL8 CD6 PRKCA ZNF787 AURKAIP1 PGAP6 RPN2 CENPB TMOD1 TENT5C APEX2 SLC38A5 TMUB1 NDUFA9 MBP SHFL MGST2 IFI30 ADCK2 BPI ATP5F1D CHI3L2 ATP6V0B FCRL5 LSM2 CCNB2 LTF VCAN FCER1G INPP1 SMIM24 NDRG1 HBQ1 EIF3G ATP6V1F TMEM256 HAUS2 TREML1 PDZK1IP1 TUFM SLC35A4 ADIPOR1 YIF1A TMEM147 CRIP2 DCPS E2F2 NDUFAB1 CDA IRS2 ZNF395 ALAS2 KLHDC8B KIR2DL3 ADGRE1 CEBPE BUD31 RBM38 FPR1 TAP1 GPX4 NDUFB11 EHD4 LIME1 HLA-A TOMM40 LRP10 MOV10 ITPA FBXO6 TSEN54 RPL35 CMTM8 MMD CCL23 TUBB PDGFRB SNTB1 ACAD9 FAM117B KDM5D PLEKHO2 CHLSN SORL1 TCEA3 IKZF1 KIAA0513 EGR1 DPYSL5 MT1F CYBC1 CSTB PANX2 CNIH4 C1orf122 RHBDD2 SNRPB HEBP2 GTF2H4 VSTM1 BTBD6 HSPA6 TIMP1 BEND2 LILRA5 DDRGK1 ACSL1 CFD GK EIF4E2 SLC61A1 S100A6 CTSZ ZNF511 JPT1 C1orf216 FOXN2 RRAS PPIAL4A LDHA CEACAM6 TSPAN9 TRIM22 ZNF287 RPL7A PGGHG CMTM7 XAF1 SAT2 SIT1 FCER1A AEN EBP IFI27 C11orf68 ZRSR2 HINT2 PLVAP TUBA1C ZNF91 LCN2 SDF2L1 CRIP1 TMEM176A AZU1 HSPA1A EVL HLA-F ABHD14A CD81 ALOX12 S1PR5 VWCE CTTN COX5A SPIB PVRIG CD48 POTEM THEM6 LY6E DNALI1 ITGA2B LGALS1 EXOG ORAI1 NFIL3 SYT11 SRM RBM34 DCAF12 BLVRA HLA-DMA OR2W3 ZC3HC1 RAB35 TNFSF13B EDEM2 ACP5 MRPL37 ADRB2 NAA38 TECR TYMS RPS19 MAFB VKORC1 PRSS33 NDUFB7 POMGNT1 SMARCAL1 ZNHIT1 ID2 EIF2AK2 ANP32A PATL2 JAM3 SYTL1 ASCL2 TENT5A CTSD NELL2 RNF130 UQCRQ PAFAH1B3 CAMP KEL GP9 TP53I13 IRF7 MC1R PTGS1 TOMM34 PI3 SAMD9L RPS28 SH2D1A SLC52A2 UBALD2 CIRSR ITGB5 CNPY2 OLIG2 SPHK2 STX8 GSPT1 SESN3 PLEK C1QB BLZF1 CKS2 SNRNP25 IDH2 WDR18 CST3 ITGB3 RRP36 PROS1 MZB1 PRDX4 GAPDH TMEM62 LTB4R USP49 HDDC2 C1QC ZNF593 SEC14L4 UBXN6 PARK7 TEX264 DENND11 SH3TC1 SASH3 TBC1D31 CHMP4A MICB RAB33A MRPL38 LRFN3 CHMP1A PEX6 NIBAN1 PSMB2 KRTCAP2 RHOA HMOX1 TRIM58 RABAC1 ARHGDIA MICAL2 ZBP1 IDI2 GSTM3 NATD1 HES4 RASGRP1 CHCHD2 ACAA2 PSMC3 TNFRSF17 AXIN2 NT5M PYHIN1 RAX2 RBCK1 PNPLA6 CCR1 GNB2 ELAPOR1 MAP3K7CL VCF1 PHB2 EXOSC4 IL18RAP ROMO1 CXCR3 ADRM1 FCRLB PGAP2 IRX3 LDLRAP1 CDK4 H2BC21 GNGT2 BATF IFI6 FLNB JAZF1 CDK2AP2 SMCO4 TSPOAP1 ATP5PO LAG3 MXD4 SH3BP5L ITLN1 ADAP2 TUBA4A SLC71A2 XK KIR2DL2 IFIH1 IL6R ZNF185 EPN1 SMG5 ANKRD33 FASLG GNAQ MAP4K1 RNF181 IL2RB PIP4K2A CALR NICOL1 H4C3 SEC11C DENND1C ADGRG5 CD3E CCDC12 RPL23A DUSP2 IFIT5 RPL23 EPHA1 PGAP3 NDUFS7 HERC6 MYL6B GFOD1 MRPL41 ARAP3 RNPEPL1 H2BC12 DMWD DDOST PARP14 HHEX BIN1 DYNLL1 C3AR1 EIF5A TRIM56 IFI27L2 CLDN5 JUN ELANE SKAP1 PTPRCAP RBM47 GNB1L PPBP ACTA2 RPS3A RGS19 GSTT1 IFITM1 GSTO1 LMO2 REC8 MARCO NFKBIE PFKP GIMAP1 ATOX1 LYAR TYMP PGLYRP1 CDCA5 CX3CR1 LSM7 TXK PHF23 TMEM60 HEXD SH3BGRL2 THBS1 IGF2BP2 ANTKMT CCDC22 GNLY TTC16 RHOC S100A11 HBE1 COX6A1 BTK GABARAP GYG1 NUP210 SLC30A3 NTHL1 NDUFA13 ITGB7 HP PTTG1 BAK1 DRC8 CLIC3 PLAAT3 CAMK1 DGKQ SIGLEC5 ZNF786 GZMB CBS RPLP1 HLA-DPA1 ATP6V0E2 CTSG THEMIS CADM1 TMEM204 MXD3 CYBA B3GALT4 RNF167 CCDC102A HBD HIGD2A HSH2D TXN FKBP11 MICOS13 ANXA6 CMBL LAMTOR2 YARS1 ECH1 SLC2A8 SIGLEC16 TXNDC17 SPATA20 PLEKHF1 MIF OAS3 CD52 LGALS9 SERPING1 FHL1 IFIT1 PDCD1 ATG101 CSK NKG7 PAQR4 FCER2 GALK1 CD79A DNAJC7 MT1X GFI1 AKR7A2 SLC35B1 BANK1 CYB561D2 TNNC2 BORCS6 HS1BP3 PSMA5 CSNK1G2 CA1 MAN1B1 RSAD2 PTRH1 PARP9 COL9A2 NICN1 ISOC2 DPM3 RAB29 NDUFA11 CARHSP1 SCNM1 RFX2 MYL9 EPSTI1 KIAA1671 ZFP36L1 GNL2 TLR1 PSMB9 KLHDC4 STK39 COX7C ACTR2 ISG15 RAB3IL1 RHOB MAL SAP30L CYRIB WDR54 RTP4 ADAP1 RPS4Y1 COMTD1 SEC14L5 MRPS15 DDX60 AKR1C3 SERTAD1 EOMES JMJD1C TARP PWP1 TRAPPC2L OSBP2 GINS2 CD160 DHX58 RGL4 C8orf34 EDF1 MTFP1 CCR7 AGTRAP TRMT112 RPUSD3 RANGAP1 DEF6 RPL27 SDHD CD70 LAX1 ARRB1 NOP56 XBP1 ACSF3 TARS1 MRPS6 CD19 HSPB1 CD320 KIAA2013 HBM SNRPF MCOLN2 CLDN20 MT2A RPS18 FN3KRP NDUFS8 CXCL5 DUSP23 OLIG1 FHIT DDX41 SEC61B ADGRG1 FAM174C TMED9 NUDT14 IMPA2 PITHD1 CTSH MAD2L2 C1orf162 RPS6KA4 FKBP8 EPB42 NDUFB10 DNASE2 LPCAT2 MGMT DMTN MRPL12 NUDT18 KLRD1 PEPD C12orf57 MPL YWHAQ BRI3 SEC61G TBC1D10C TTC38 TBPL1 SPATS2L ETV7 MCM6 PSME2 SCO2 H2AC18 ABLIM3 STIP1 GALM NDUFC1 PLP2 TRIM10 MVB12A TSPAN17 SLC25A37 EMP3 PLSCR1 RBM42 CTSW AP2B1 TMEM238 HERC5 KDELR2 VPREB3 GFUS MRPS7 TXNDC12 OAS2 DUSP19 NRGN VWF FCN1 THAP11 IMP3 PRR5L GNG5 SLC27A3 ACTR3 DECR1 NDUFB2 GSDMD AIP CKAP4 FAM89B CRELD2 PLIN3 IL7R PAXX ZNF683 OSCAR CCNF FBXO7 FAXDC2 POLR2G HLA-DQB1 SHISA5 TMED1 CLPP ZNF581 TRAPPC5 ABI3 TRIM26 TNS1 CD248 POLR2F PSMD8 CCL5 S1PR4 JUP C19orf53 CABP5 ARHGEF3 FAM241B TAPBPL TSHZ2 ZNF524 CEACAM1 RNASEH2A UCP2 NAXE CAPG RTRAF TRAPPC1 RNASE3 PSMB7 MOGS MPZL1 FTH1 TESK1 SPARC EPHX2 STRADB NT5C3A RNF11 NUAK1 MRPS24 GZMM MYD88 PLA2G4C RHOG PLAC8 LDLR PTGES3 MTA2 ADA ATP13A1 PIK3CG RTCB CTDSPL PRF1 MX1 TMEM222 ADISSP CLEC4F ERAL1 ARL2 TMEM120A DRAP1 ADM USP54 SNRK CSRP1 ISG20 PEF1 LZTR1 SIRAL2 LILRA3 MMP9 IFITM3 ODAD4 EZR TMED3 CORO1B ARPC5 UBXN1 APOBEC3G URM1 RNF10 RBP7 LYZ BOP1 CST7 DCXR MARCKS LRRN3 BTNL3 GSTM2 ZDHHC19 KRT1 COX17 MYDGF PUDP DHRS1 PGLS PHLDB1 NDUFA8 MSRB2 SLPI ALDH1A1 PFN1 GZMH COX14 NISCH SMN1 SPICE1 NDUFA3 TPI1 TIMM10 DUSP5 TSC22D4 GTSF1 ASGR1 GZMK CD14 PCMTD2 MCUB DEDD2 NENF RUBCNL TRIR SLC66A2 RITA1 TMEM258 GZMA PLEKHG3 ENDOG JCHAIN CACNA1I ARHGEF40 DENND2D TPST2 SPATA2L EIF2AK4 TMEM176B PSMC5 TMEM179B HLA-E RALY TSSC4 SPI1 NSMF SHMT2 PROK2 SLAMF6 SSR4 CFL1 IFIT2 LAP3 MYL12A GNG11 SLC4A1 TAF10 H3C7 RNF213 SMUG1 EIF1AY TK1 FADD GSDMB GSTM1 ATRAID RING1 CD37 APH1A BLOC1S1 GOLGB1 DOK2 SPON2 S100A12 PRELID1 NR1H2 MRPL23 ASCC2 AQP10 GRN RBX1 ITM2C OTOF MTURN EIF4A1 SAR1A RPL14 PTMA S100A10 PHPT1 SAMD9 MYO1F BACH2 PHOSPHO1 MCRIP1 PTGDS MRPL51 AMDHD2 PPT1 HLA-G H4C8 RUNDC3A MSC PARP12 LIAT1 BUD23 UQCRFS1 CEBPA ORM1 PCSK1N NOP10 DAD1 IFI44 NAA10 ZNF486
Column: 12967_2017_1294_MOESM2_ESM.xlsx-Table_S2A-Unnamed_1
Caption: be differentially expressed between nonprogressors and progressors across microarray datasets. Among the 1319 DEGs, 5**2**  Additional file 2: Table S2A. All the DEGs in nonprogressors of whole blood. Table S2B. All the DEGs in nonprogressors of CD4+ T cells. Table S3C. All the DEGs in nonprogressors of CD8+ T cells

Genes (845): CFD BCKDK SDCBP SRF SMAD7 STOML2 UBE2L6 ADGRE2 ATP6V0E1 YRDC SKAP2 PSMB3 ADAR LILRA5 DOCK2 FCGR2A TACC1 HLA-DMA TRAF3IP3 ACTG1 OAS1 GTF2E2 GLIPR1 WAS HLA-DQB1 CALM2 OAS2 RGS1 RAB5IF PGAP6 EFHD2 CD7 TNFSF10 CRIP2 CD99 IFI44L SCO2 COX17 TIPARP RNASET2 STAT4 LGALS1 RPS4X MSRB1 SRRM1 STAB1 EIF3L BCL2 CD247 TUBA1B MNDA LPAR6 CALM3 HLA-A CCR1 RPS3 S100A9 DDX21 NSG1 RAB11FIP1 LST1 BTN3A2 DUSP6 ACAP1 CFAP20 FUCA1 DUSP3 SRSF6 MDH2 CD3E PHACTR1 TPM2 ASAP1 NADSYN1 RNF130 ID2 MRPL3 RSAD2 CCND3 MMP9 PELI1 TGFBR3 RIPK2 HLA-DRA FCMR ATP6V0E2 SHTN1 PLSCR3 TAP1 ZNF467 NPC2 CYBA MFGE8 FHIT ICAM3 CISD1 PIM2 RGCC ETS1 SMCO4 NFE2L2 BRD2 AP1S2 LYN NREP GRN SRGN CST7 DOCK10 NLRP3 SLC7A5 ITGB2 ATP5F1B NFE2 ADTRP HCLS1 SLC35A5 HK3 RAB5B PPM1F THBS1 PGGHG ACTR3 CD86 UBB DNAJB1 MGST2 CEBPA LIPA IL1RN H2AC18 EPN1 CD14 JTB RAB31 ACTR2 PLIN2 TYMP PDE4B MBP SGSH PTGDS ISG20 DENND2D KAT6A ALDH1A1 KBTBD11 CEBPD FAAP100 PHACTR2 TDP1 ADAP1 STAMBPL1 RIN2 IGF2BP2 SELL LRCH4 H2BC11 TOP2A CD69 PPRC1 PTBP1 ZFHX3 SOCS3 CD1D CHST15 RPS27A DAZAP2 ABCB7 EMC7 TPR SLIRP PPP1R15A SLC2A6 DENND5A KLRB1 ADISSP GBP1 MARCKSL1 HERPUD1 ZNF668 LY86 RPL13A SP110 CIB1 HEBP2 IMP4 CFP ABCF1 EIF2S3 PLAUR AIP CTSH COX5A CYP27A1 ITK STAT2 ATP13A1 CDKN1A ATP6V0D1 MGAT1 VAMP8 CDA DPYSL2 NAGK CTPS1 SLC31A2 GNA15 PLAAT4 ARL6IP5 COXFA4 CCL8 RGS19 AKIRIN2 POLG VCAN ACSL1 UCP2 ERGIC3 C5AR1 ARHGEF18 HBB TUBA1A CD74 CYP1B1 RELB HERC5 RXRB CASP1 PPA1 CTSD PTOV1 CERS6 DNAJA1 TRABD MYOM2 SLC22A4 MDH1 PNMA3 CARD9 ZFP36L1 LGALS3 CORO1C OXSR1 SRSF5 CHSY1 GTPBP4 IFNGR1 LGALS9 DGKQ ZNF14 TFDP1 HSPB1 NDUFB5 GNAI3 PRDX4 SERPINA1 NAB1 PFN1 P2RX7 AIM2 MFSD1 DHRS3 ASGR1 CD6 TBXAS1 S100A4 TM9SF2 ATG16L1 CENPN MCM6 NCK2 AP2S1 FTL PNP IL18RAP TMEM131L BLVRA HAUS2 ADGRG1 HDAC1 JUN PRDX3 ARPC3 CD5 TMC6 FGD2 EHD4 TENT5C RPL12 PPT1 ANXA1 RPL21 S100A8 IL10RA WDR6 MINDY1 TAPBP RAB7A CTSW MYD88 VAMP3 RNF19B IL32 NRIP3 PLCG2 OAZ1 PSAP CCL5 ENO2 TMED3 GOLGA8A MAP1S SYNCRIP NEU1 RHOA LILRA2 ACTB LILRA3 GARRE1 ITGAL WARS1 TFAM ITPKB JCHAIN TNFRSF1B OASL FGL2 PTGER4 LTA ICAM2 CIRBP LRRFIP1 LDHB CRISPLD2 HLA-E SNX10 CNDP2 GPR183 ADA IL2RG RBM38 MYL6 EEF1G ZNF395 IFI44 GLB1 CD163 ZNF428 IFIT2 MYB DDX60 PHF11 HMOX1 BTG2 ICOS LITAF NXT1 KCTD12 CST3 GINS2 NCF2 INSIG1 ZBTB43 BIN1 MARCKS MS4A6A TLR5 SIRAL2 TSC22D2 IFNGR2 SERPINB1 GSPT1 OSM CLIC1 TMEM51 NSMCE4A NIBAN1 KLRG1 CUEDC1 VAMP5 MAN2B1 TUBB4B ZMYM6 TRIB1 ITGB7 MAN2A1 GHITM LSM1 GZMA DDIT4 CLEC7A CXCR4 SPOCK2 CCND2 TESC TRMO COPS3 TOB1 RABEP1 FUT4 EIF1AY SLC16A3 CHMP5 IER5 STX11 PPP1CC METTL3 H1-0 TRIM22 F5 KCNMB1 IFI27 ALPP LILRB3 IFNG GALK1 H3-3A C1QB SDF2 PDCD6 CDC40 PLBD1 TENT5A PRDX1 TSPO EMP1 JUNB EIF4A3 PITPNM1 TYMS EIF5A TBC1D4 SLC15A3 IRF7 IL23A PPP1R11 SLC66A2 TDRD1 TMEM183A PRCP CREG1 PGRMC2 HLA-DPA1 DYNLL1 ETV3 SPATS2L NCOA4 S100A6 B4GALT1 GNS TIMP1 NME4 CREB1 TMED5 MMD NOSIP MTCH1 IFITM2 FCN1 CYBB LDLR FFAR2 EIF4A1 ITPR3 PLEKHG3 CEBPG DHX58 SOCS1 SH3TC1 FLT3LG LAP3 PDHB TUBA4A MCUB CD96 S100A11 GSTK1 ELF1 CTSS FBP1 LCP1 PFKFB4 FCER1G TNFRSF14 PILRA HMGCR TYW2 SPI1 COX8A CBX6 ZFAND5 MAP7D1 CD2 P2RX1 FGR ANPEP PAK1IP1 NFKB1 HSPH1 MSN NOD2 SAMSN1 CHIC2 PRKCH PELI2 DYSF YPEL5 TYK2 FCGRT NDUFB8 MAP3K8 PYCARD FBL ZCCHC8 IFI35 MAPKAPK3 USP3 NELL2 CSF3R KYNU ZFP36L2 CEBPZ CDK6 FLOT2 ALDH2 PTPRCAP ATOX1 CCR7 CD300C MX2 RAB8A MSH6 LYL1 ADRB2 LGALS3BP LPXN LMO2 NACC2 IFI6 LGALS2 HERC6 CTBS TIMM10 RNASE2 CAMK1 PARP12 CTSL LIME1 IRF9 TMX2 RNF10 NCSTN RPL14 DDX39A B4GALT5 ANXA5 RPL4 HEXB FOSB JMJD1C NABP1 RAD23B ESYT1 JARID2 DNAAF1 REC8 TMEM87A DUSP1 SIDT2 POMP FES ARHGDIB ISG15 TEX30 EZR NOP10 FYN TST SUN2 AIF1 ARPC1B MT2A GCH1 SUMO3 NR4A2 RSRC2 MED20 NOP56 APOBEC3A DDIT3 SAMD4A PDSS2 SLC5A6 HSBP1 S1PR5 TMEM41B ERCC5 TYROBP RPL23 JUND MXD1 RGS2 BLZF1 SLC25A5 IMPA2 CORO7 NUP93 CLCN7 CCNK SMN1 ABCA1 TUBGCP5 TMEM123 CLDND1 STK17B NRGN VAMP2 HNRNPU ZNF223 TNS3 FPR1 SH3BGRL GCA PEPD GSTP1 XBP1 PSMB10 SAMD9 PGK1 CDR2 CAPZA2 IMPDH2 LASP1 GPX1 PIM1 ITGA5 CCDC28A S100A12 MRPS18C PSMA5 NDUFV2 FSCN1 ARHGEF3 RRP12 SNRPG PPP2CA NMI RXRA CDC42EP4 ATP5PD ACTA2 IRAK3 NHERF1 PLAGL2 LAIR2 DRAP1 HLA-DMB TXN GNL2 ITGAM REXO2 TBCA ARHGAP15 OLR1 IL1A TICAM1 RPL7 NFS1 BHLHE40 KLF10 SSTR2 CLEC4A SH3BGRL3 CXCL10 IFIH1 PLAAT3 DCTPP1 LAMTOR3 COQ2 JUP EPHX2 TXNIP CD38 COX6B1 LYZ PSME2 GRINA MYL12A STAT1 CPVL KANSL2 ATP6V1B2 ANAPC13 GBP2 RPL7A HLA-C CHD1 ADAP2 COX7A2 IRF8 MEPCE CKAP4 ENO1 DHX15 PRF1 PGD RNF114 TNFAIP6 ZFP36 ZNF165 RPL31 OTOF NDUFAB1 RPLP2 MKRN1 WDR18 XAF1 CSF1R DERA ZMIZ1 ZEB2 PEA15 ZBP1 CRIP1 IGFBP7 RPA2 DPYSL4 RGL1 TSHZ2 SNRPA1 POLR1C YWHAB TDRD7 NIP7 ARIH1 FOLR3 E2F2 SEMA4A RHOQ IRF1 MAPK6 SH2B3 FBXO28 TRIM8 PEBP1 CDKN1B SMIM14 TRAK2 RRM1 CMC2 SCARB2 QPCT CD93 IKZF1 VPS37C PSMA6 MYC EIF2AK2 LAG3 SYK PSMB9 PLOD1 MYCBP2 PPP2R1A RAB32 TIGAR SPHK2 CD36 TNF NFKBIE SLC7A7 SNX29 PNPO IMP3 EHD1 BANP AMD1 IFITM1 MX1 NOL11 NMT2 ZNF91 CHMP1B GPR132 PLA2G7 YBX3 TMX1 SERPINB2 VIM IFITM3 SCPEP1 WDR82 AVPI1 CORO1A MAT2A TGFBI TOMM34 EIF4B RAB11A RPS3A IFIT3 HCK NDUFA1 EGR2 LY96 CD68 GUSB IL13RA1 CD55 NUP214 ATF3 EMILIN2 PAX7 IGSF6 THUMPD2 CDC37 GNA13 MAP3K7CL GRHPR TUBA1C MBD4 SAT1 CWF19L1 ATOSB PRDM8 IFI30 CCL2 SORL1 ARHGEF2 TFRC RPA3 CTSB LY6E ZNF207 MTMR6 HES1 OAS3 PLAC8 PNPLA6 NUCB1 CD83 GIMAP5 PTGS2 SNX2
Column: 12967_2017_1294_MOESM2_ESM.xlsx-Table_S2B-Unnamed_1

Genes (1307): PFN1 ZNF395 SUPV3L1 MT1F JAK2 TSC22D3 GTF2H5 SGSH BLCAP TARS1 PER1 PSMG2 HOPX FAM111A FGF9 LPAR6 HELLS NDUFAF1 NFIL3 PHACTR1 ZWINT ARHGAP15 RBCK1 USO1 TRIM22 NDUFB3 AP1S2 LILRA5 CTSC GPX1 SMUG1 ZNF8 HERPUD1 ALDH2 YBX3 PRELID3B CDC50B ZDHHC7 CSTA RALBP1 ZNF224 BARD1 DPP3 APOBEC3A TRA2B CENPN JMJD6 CTSH KHNYN UCP2 CCL5 RPA3 RHOG RPL27A TIMELESS WEE1 FES MEF2D ENTPD1 RBMX PECAM1 FGR PTS H2AC18 TESPA1 LRRC42 ZNF432 CTSS ACLY MRPS28 AUH DDX46 CYBA DCP2 ZFP36L1 UROD ADRB2 VPS37C RNASEH2B MRPL58 KDM5D PJA2 SHMT2 PPP1R14B MYO1F GSDMB GGA2 RBL2 PAM TSPAN31 TMEM126B LST1 KLHL24 WDR70 PISD NOL9 SELL FCGRT VAMP8 YRDC SOS1 NUCB1 TARP SMC6 EVL NOP10 GZMA UAP1 CLNS1A DYNLL1 TPI1 HCLS1 SEMA4A PDIA6 PCLAF KPNA5 TOP2A A2M SLC15A3 PDE4D NBL1 GADD45B S100B PSMD14 AGPS IFI30 KRCC1 CD2 NRDC ICAM2 PSMB8 BTG2 CCT6B IFITM1 CCDC59 IFITM2 TUBB4A ELL2 SIDT2 ZNF862 MRPL48 DYNC1I2 ITGAM ALG8 PABPC4 CDC14B DMXL1 HAUS4 TSPYL1 EMP1 TRAFD1 GPX4 RPP14 SMS TENT5C PBLD ALOX5 ACOX1 SAE1 CYBC1 RNMT ACSL1 KDM3A OSTM1 RNASE6 THOC7 RASGRP1 NOSIP RASGRP3 HDGFL3 CBX1 KLF4 ZNF217 BCL2A1 GCA IBTK LIMA1 MFGE8 CDC45 PSMB3 KIR2DL2 FTH1 S100A4 SRSF5 EIF3L AP1G2 EPM2AIP1 SQSTM1 BRD2 ANXA4 ICOS ANXA5 TUBB4B STAT5A LCP1 CHM MRPL24 LAG3 CNDP2 BRD1 ATP2B4 LAMP2 PALS1 TDP1 CAMLG TBK1 CIAO2B SETD1B SQOR POLE3 DBI TUBA1C OSBP PLSCR1 CRY1 SPSB3 NCAPD2 H1-10 GMNN WDR7 ISCU ARL4A IFIT5 LYN ABCG1 HILPDA CDKN1B IRF8 H1-2 RGS1 CD53 TNIP3 DENND2D SIGLEC1 TAGLN2 LY6E NUP37 GSTO1 KLRD1 BUD31 NUDT15 CCR7 CTSL RPE HLTF WDR12 RINT1 LPCAT1 MOAP1 GHITM BLMH PAICS IQGAP2 CCDC91 AVPI1 H1-4 MBTD1 ABCC10 RGS19 DUSP8 ILF2 BLZF1 PLIN2 MYLIP IP6K1 RCN1 DCAF16 ADNP2 GDE1 PSTPIP2 ZNF529 ZNF14 CLEC5A MORF4L2 RIGI GRN POLR2B ELP4 CD69 PSMB10 CHI3L2 FAS MRPL42 DPYSL2 ZNF227 JAM3 TYMP RUVBL1 PPP1R11 CD300A PPP3CB EIF1B TUBB DNAJC2 TSPYL2 KLHDC2 TNFRSF25 IFIH1 LPIN1 CDKN3 LILRA2 LEPROTL1 LTB KLF6 CD226 INTS3 IL1RN PSMC3 PDHB CD81 TGIF1 TCEAL4 PGD ATP5PB MRPS31 THBS1 NIT2 LGALS2 CST7 MARCKS HGSNAT BCL11B PCK2 TSG101 DUSP5 ADGRE2 WAS PHACTR2 METTL22 RRM2 TGFB1 PGRMC2 PVRIG CD33 ASNSD1 OAS2 RPS9 ADA2 WDR48 ZNF460 IL21R TNF SCO2 TPD52 ATP5MF SP140 RNF144A PTPN4 HLA-DPA1 DECR1 ZC3H12A VRK2 KLRG1 SLC35D1 RAC2 HSPA6 MRPS22 GARRE1 LDLR EIF3F IRS2 PPP1R16B TMEM33 SASH3 RACGAP1 BLVRA CBX7 GAPDH MGAT4A KLRF1 ZNF428 SCPEP1 EMILIN2 ATP6V1D MIS18BP1 DKK3 S100A11 FEM1C SATB1 REC8 PLEKHB1 POLR2G EPHA4 ZC3H4 SS18L2 TXLNG MCM3 PCNA KRT10 ZBP1 CRIP1 PBX3 KLHL11 SERTAD2 MRPL15 GIMAP6 MRPS18C RPS5 ZNF329 GRPEL1 FASTKD1 PARK7 ACTG1 CSRP1 CARD8 STAT6 HLA-DMB FCGR3B CWF19L1 RCAN3 CD7 MVB12B H2AC6 NECAP1 PRKD2 XCL1 SNX17 AUTS2 RXRA CD74 WARS1 TMX1 CDIPT SKIC3 EIF1AY GPR183 HSD17B4 IRF7 PGLS SSBP2 PSMA5 ABHD3 TMEM140 CARD9 EIF4B CFAP20 APOBEC3G PRR5L EIF4G3 BZW2 IFRD1 FEZ2 ADAP1 RNF170 FAM169A SKI CTNNBL1 CRY2 UTRN SNRPN RPL7A UGCG HSPA14 SLC25A5 BEX4 ITGA4 TMEM168 NKG7 PRDX1 GNAI2 PPP1CC PTBP1 TYMS RAB30 IFITM3 RPLP1 RNF125 ACTR3 ETV3 RIC8A CD36 LRIG1 PLXDC1 ASXL2 GIMAP4 H2BC12 AP2S1 USP36 PLAC8 POLB FANCL EBLN2 TECR HDDC2 KHDC4 SLAMF7 STAT4 EGR3 NEDD8 SPG11 SERPINA1 H3C11 TBCA JCHAIN RPAIN CSNK1G2 TRIAP1 IPCEF1 DERA TBCE HECA WRN AMMECR1 SAFB2 ZBTB18 CTSW PIK3IP1 CENPU CLEC7A ZBTB20 NGDN RBM48 SHTN1 TRAPPC3 LSM2 ITGAE CD27 ACTN1 MINDY1 ANKFY1 MX1 RALB HIVEP1 RPS26 PYCARD GZMH SEL1L3 DHRS3 EVI5 EIF4A1 RCAN2 IFIT3 FKBP11 GALNT3 CSF1R AAMDC HERC6 TAF1B DNMT1 CPVL P2RY13 SLC30A6 FKBP15 GBP2 ZFP36L2 NUSAP1 DNAJC15 IER5 XPO7 ANKMY2 CD6 OFD1 MED23 RCBTB2 BTN3A3 FXYD5 CDR2 PDE6D YPEL5 SP110 CYP1B1 USP18 FLOT2 IL2RB FKBP5 SKIL IL32 RNF130 HLA-DMA PLEK LASP1 SAC3D1 PSMB9 TALDO1 FDPS EEF1G PPM1D IL27RA SIRT1 CLIC3 DGLUCY GSPT1 ZNF12 NAGK LPXN KLF9 ODC1 TBC1D31 YWHAH FOLR3 EEIG1 EXOG LAP3 MCM5 CA5B CD28 TDRD1 RNASE2 RNF167 COX15 RPL8 HEXB ARHGDIA TTC27 TGFBR3 RPA2 ERICH1 UBE2L6 TMEM106C PLBD1 ALPP MMD PSMA4 TNFAIP3 ZNF331 NDUFS2 H1-0 AIM2 GIMAP5 ACTB MTHFD2 IKZF1 TUBGCP5 HBEGF STAT2 KLRC4 OTOF RAB7A CXCR2 IQGAP1 RGS2 STK39 AHCYL1 HLA-DRA FPR1 SNX10 RBM34 OXR1 CDC7 IFI35 GMIP CGRRF1 PEA15 TMEM223 IRAK1 ALDOC PRC1 RALGAPA1 SYK CCL4 ZNF394 BIRC3 CHN1 PLEKHG3 ANKRD10 LGALS9 BTG1 RPL35 PPP1CA PTGDS SIRPG DOCK2 HSPH1 TRAPPC12 SLC35A5 C19orf53 SERPINB1 CSTB MAL RESF1 TRIM5 TNIP2 PHLDA1 MT1X ZNF223 JUN ZBED5 MRPS10 HCAR3 CNTRL CLEC4A TNFRSF9 SNRNP25 ZMPSTE24 EIF3D ERG28 HPRT1 MYL6 NOCT SLC25A20 DAD1 MSN GSTK1 VPS33B IFNGR1 NDUFA8 EREG DNAJB9 ANAPC10 HAUS3 MSRB1 CAT NRIP1 SLC7A5 JOSD1 CCR5 ATP6V1G1 PGAP3 MAN1A1 FOSL2 S1PR5 RBM28 FCN1 SARS2 ITGAV ARL17A CIB1 ACACB MDFIC H2AC8 TXNIP RPL21 SPI1 CDK4 NDUFB5 FBXO42 NEK7 CFDP1 TNFRSF1B PCIF1 ARHGEF3 ATF1 NADSYN1 MCTP2 HDAC1 CRBN JADE2 PLAUR PTGER4 IFI44L BHLHE40 RPL7 GSTP1 HERC1 CKAP2 TUBB6 ARL6IP5 MAPKAPK3 CYP2R1 ANXA2 PRDX4 MT2A TMEM43 DDIT3 CNNM3 MYO5A DIAPH2 PNPO BAK1 PTTG1 HSD17B7 ARG1 NENF TRAK2 CLEC2B MAP4K1 CERS6 RIPOR2 CHMP4A TOPBP1 PPP1R15A ATG2A SPOCK2 MAT2A GLIPR1 CX3CR1 PLCG2 CD1D BSG PSMA6 TSPO DPYD CD93 IFI44 GFI1 IFIT1 INTS13 GINS2 NINJ1 RAB11FIP1 MFSD11 PTPRJ RBM8A CASP1 NR1D2 MCM4 MAFF ENO1 FTL SORL1 TRA2A LTA4H PEBP1 BST2 CIRBP COMMD8 FOXO1 OAZ1 RBBP5 GADD45A IL13RA1 EIF4A3 LYL1 TIMM10B ADAM9 SFN HNRNPA2B1 LRRN3 HDAC4 MX2 KANSL2 E2F2 ORMDL2 RAP1GAP2 ZNF225 USP49 CHD7 RPL17 RIN2 TUBB2A NR4A3 CAMK2N1 PELI1 DDX60 B4GALT1 ITGA5 SERPINB2 HLA-DQB1 TMEM41B PARP12 NAB1 NME4 RAB11A RAB9A TENT5A ICAM1 MUS81 TRAF3IP3 HK3 SLC5A6 TPP1 ALDH9A1 NACC2 TOX PZP SETBP1 CSK IRF9 ITM2A MYL12A LMO2 CHD1 ZBTB43 MYD88 PFKFB3 ZNF91 TREM1 CROT WDR41 MNT KCTD12 THRAP3 SMCO4 CCT7 EGR2 TYROBP OAS3 SYT11 ANXA6 RBM38 CHST12 CLIC1 DNAJC7 FCHSD2 LYZ RANGAP1 SESN1 RPL4 ATG7 PSMC4 IFI16 NUAK1 MFSD1 VCPKMT PRNP SCUBE3 CSF3R RANBP1 KDM6B NDE1 ESYT1 APBB1IP NFE2L2 GMPS IKZF5 FAM53C NCAPG SLC2A1 ILKAP STYK1 BUD23 CHST15 NR4A2 GFOD1 AIF1 HAX1 CD52 M6PR FCMR SERINC5 TBC1D15 ZNF184 RYBP DDIT4 ATP5PF PPP4R3B KAT2B MLEC RNASET2 IGLL1 NCF2 NSMCE4A HPF1 IL7R LGALS3 BCL3 AGO2 AGO3 DENND5A RCBTB1 DSE XBP1 NFKBIA PSMB2 TFDP1 TRIP11 ADGRG1 LYST SLC1A4 MGAT1 SGCE PRKCB LMNA CISD1 IL18R1 BTN3A2 TGFBR2 WDR18 PPP2R2B STX7 HMGCS1 RNF14 DDA1 GTF2B C10orf88 BID SLA DNAJC13 SLC16A7 CREB3 MBD4 TNFAIP2 TBX21 LY86 PRPS2 RAB3GAP1 HDAC2 PGGHG C1orf56 RAP1GDS1 CHCHD3 ERAP2 EIF2AK2 ARHGEF18 ZNF286A GNS STX11 PSME2 SKAP1 RPS28 UPP1 S100A6 ISG20 SMAD7 ATP5F1E GPR171 S100A9 MACF1 CDC20 DUSP2 TBXAS1 ITGAL ATP6V0E1 TMEM165 RNF10 PLEKHA1 RPL10A PASK BFAR SP4 TMEM14B ETFA LEF1 CMC2 CYBB PSAP APEH UTS2 STOM SLC25A24 HSPB1 PABPC1 MFSD6 DYNC1LI2 MAP4K3 NLRP3 DUSP4 FBL ATG4A ATG14 PFKP TUBA1B SLC31A2 ACADM IFT25 TAP1 C1RL DDX24 PAAF1 DDX3Y PIN4 DDX56 PRF1 LY96 TKT MAP1LC3B ETNK1 FCGR2A RPS4Y1 ENPP4 UBQLN2 SLC27A3 NOL11 NUBPL CFL1 NHERF1 RABL3 CKS2 NABP1 PDCD4 SPATS2L NPC2 SAMHD1 STAM PLAAT4 GLRX RNF31 MRE11 APAF1 PARP1 PDSS2 EMP3 CXCR4 FEN1 BATF DCPH1 KIR2DL3 LILRB2 PCMT1 CD44 CKLF RPL13 CALM3 FGL2 TBC1D4 CFD ME2 CAPZA1 EMD DYSF TPST2 WDR74 VPS35 ARPC3 IDH2 RAD51B BLOC1S1 OSER1 SLC7A7 F2R ZNF652 ECHDC2 CCT3 HERC5 RUNX3 PLPBP INPP4B ENC1 NUDT1 PSME1 CFP CEMIP2 PSMG1 CSNK1D OSTF1 LAGE3 RSAD2 STK38 PELI2 NCKAP1L EXOC5 ZNF83 GPD1L CORO1A AK2 HSPA5 NME7 NELL2 KLRC3 RAB31 PRCP IMP4 NXT1 SF3B5 EXO5 LXN GTF2E1 IRF2 PNP SPATA2 NIBAN1 MTHFD1 DPEP2 SSTR2 MGST2 TIPARP HSBP1 CCR1 DUSP10 PIGK CD5 RNF103 POLA1 CEBPG NFU1 TNFRSF4 HIF1A WDR91 ADAP2 POLR2A NSG1 PDE4B SNIP1 CD37 IFI27 PRDX3 USPL1 IFI6 CCL2 RABAC1 TOB1 ZBTB10 TMEM131 VPS8 ELP3 TNFSF10 PPA1 MAF COX5A TUT7 PPBP AREG RASA1 AP5M1 PMS1 TXN RAB29 LSM7 CAP1 LMNB1 PPIF MED31 ANKRD40 PYHIN1 CASP7 CD14 SCP2 GBP1 DNAJA1 MS4A6A VCAN PRR5 LY75 ARID5B HK2 TRIM8 SLC16A3 CD38 SAT1 RPLP0 CEBPZ KIR2DS5 ATP6V1B2 TEX30 TIMM10 FCAR S1PR1 OASL OAT HTATIP2 STXBP2 KEAP1 HIKESHI DROSHA GPN2 ITGB7 TOR1B JUNB ZNF549 SF3A3 ENGASE CCND3 STAT1 XAF1 AK1 EIF2S3 PRKACB OAS1 ATOX1 GCH1 CHMP5 DENND4C DCP1A ITK XPC AHR UNG TPGS2 ACYP1 ARF1 PPT1 RTN3 TMEM230 SOD2 LILRA3 TOE1 ITGB3BP CITED2 LAIR2 GABARAPL1 ISG15 MTRF1 NMRK1 PMAIP1 PDCD5 ARPC5 ASGR1 COG2 NFKB1 TRIM21 RAB32 MNDA RGCC HCK TTC13 FBP1 TUBA4A IFNGR2 SRBD1 RAB8A IKZF3 PTPRCAP IGSF6 PRSS23 PTPN6 SH3TC1 ECH1 MKLN1 DERL2 IL10RB MAP3K1 ITGB2 NDC80 CCNH CD244 BTG3 PSD4 SCARB2 NMI DNAJB1 AQP9 SH2D1A KIR2DL1 SAMD9 LRRFIP1 OSGEPL1 ACTA2
Column: 12967_2017_1294_MOESM2_ESM.xlsx-Table_S2C-Unnamed_1

Genes (107): TYMP SCO2 HLA-DPA1 APOBEC3A RSAD2 GRN HERC5 ISG20 REC8 IFITM3 H2AC18 GBP1 LMO2 TENT5A HK3 TAP1 PSMB9 VCAN IFIT3 ATOX1 XAF1 SP110 DYNLL1 COX5A LDLR MYL12A OAS2 MARCKS LGALS9 NOP10 TYMS OTOF PLAC8 S100A9 MGST2 OAS1 SPATS2L OASL PRF1 NCF2 PSMA5 TRIM22 IFI27 JCHAIN VAMP8 S100A11 PYCARD TIMM10 TUBA1B FCN1 HLA-DMA SAMD9 TNFSF10 SLC16A3 SIDT2 CD14 WDR18 LAP3 IFI35 RNASE2 CCR1 ISG15 PLAAT4 MX2 MT2A RGS19 DDX60 TXN EIF4A1 LAG3 TBCA PRDX4 CD38 IRF7 ACTR3 ZBP1 IFI44L ASGR1 S100A6 IFI30 EIF2AK2 MYD88 PARP12 FPR1 SMCO4 IFITM1 IFI6 BLVRA NAGK MX1 OAS3 GSTP1 ACTA2 ADAP1 IFIH1 CYBA HERC6 IFI44 LILRA5 LY6E CTSH ARHGEF3 CORO1A GINS2 PSME2 TUBA1C DENND2D
Column: 12967_2017_1294_MOESM3_ESM.xlsx-Table_S3B-Unnamed_1
Caption: the same variation trend in all the three sample types (Fig. 1; Additional file **3**)  Additional file 3: Table S3A. All the DEGs in nonprogressors of the three types of samples. Table S3B. All the down-regulated DEGs in nonprogressors of the three types of samples

Genes (38): KDM5D SESN3 TUBB1 XK TRIM58 PROS1 HES4 NUAK1 TIMM10 TSPAN5 TNS1 MYL9 CLEC4F SCO2 CLIC3 SNCA LY6E PRSS33 EPB42 HDDC2 SPARC KRT72 MZB1 IFI27 CDC20 CCL23 SIGLEC16 DEFA4 EIF1AY VSTM1 RPS4Y1 GZMM CD38 BTNL3 H4C8 SLC4A1 LGALS3BP ITGB3
Column: 12967_2017_1294_MOESM1_ESM.xlsx-Table_S1A-Unnamed_1
Caption: There were **1**  Additional file 1: Table S1A. The 20 most significantly up-regulated and 20 most significantly down-regulated genes in nonprogressors. Table S2B. The 20 most significantly up-regulated and 20 most significantly down-regulated genes in nonprogressors of CD4+ T cells. Table S3C. The 20 most significantly up-regulated and 20 most significantly down-regulated genes in nonprogressors of CD8+ T cells

Genes (40): TOP2A SERPINB2 RSAD2 ISG15 KLRB1 IFI27 PNMA3 OAS3 FSCN1 RNASE2 S100A8 C5AR1 PTOV1 CLEC4A EIF2S3 IFIT3 IFI6 JCHAIN MX1 H2BC11 PAX7 SPATS2L EIF2AK2 TPM2 IMPA2 IL18RAP NRGN DDIT4 S100A9 CRIP2 IFI44 LY6E THBS1 EIF4B SORL1 OAS1 IFI44L IFITM3 XAF1 HSPB1
Column: 12967_2017_1294_MOESM1_ESM.xlsx-Table_S1B-Unnamed_1

Genes (40): IFIT3 AREG BARD1 IFI35 SMAD7 IFITM3 NELL2 HSPB1 OTOF ZBTB10 RGCC MAFF IFI44 ISG15 CD38 PIK3IP1 ZNF329 RSAD2 GADD45A MX1 USP18 CCR7 SGCE IFI44L TCEAL4 IFI27 IFIT1 IFI6 GINS2 PLXDC1 IL7R KLHL11 PPBP OAS3 ZNF549 SLC7A5 OAS1 OAS2 XAF1 S100B
Column: 12967_2017_1294_MOESM1_ESM.xlsx-Table_S1C-Unnamed_1

Genes (30): CCR7 HLA-DPA1 TENT5C SPATS2L THBS1 SCO2 LGALS9 IKZF1 SORL1 LAG3 MMD BLVRA OTOF RGS19 NELL2 ZNF395 TYMS ISG15 JCHAIN LY6E IRF7 CD38 ZBP1 RNASE2 PRDX4 IFI27 RBM38 TBC1D4 TIMM10 IFI44L
Column: 12967_2017_Article_1294.nxml--Gene_symbol
Caption: 1; Additional file 3: Table S3A and B. Ten upregulated DEGs and the top **2**  The 10 most significantly up-regulated and 20 most significantly down-regulated genes in nonprogressors of the three types of samples10 most significantly up-regulated genesCCR7NELL2MMDSORL1FAM46CRBM38THBS1IKZF1TBC1D4ZNF39520 most significantly down-regulated genesIFI27ISG15LY6ESPATS2LTIMM10IFI44LOTOFRNASE2CD38LAG3BLVRAZBP1IGJIRF7SCO2TYMSLGALS9PRDX4RGS19HLA-DPA1

Paper: PMC5596944
